Source: Rummagene, which extracts columns of genes from supplementary tables. Genes are given as human symbols even where the study used another organism, and not in the table's order.

Genes (6): NT5E, PTPRC, CD19, THY1, CD34, CD14
Column: 13287_2025_4378_MOESM1_ESM.docx-4-Antibody

Paper: PMC12077008
